Paper: PMC7589810
Gene lists read by software from the paper's tables and supplementary files (Rummagene). Names were converted to human gene symbols, whatever the organism studied; row order is not kept.

Column: ijms-21-07794.nxml--PGF_and_Cytokines
Caption: presence of several platelet growth factors (PGFs) and their specific functions, as shown in **Table 1**  Partial list of PRP based growth factors and platelet cytokines with their cell sourcesPDGF(AA-BB-AB)TGF (α–β)VEGFEGF(a-b)-FGFCTGFIGF-1HGFKGFAng-1PF4SDF-1αTNF
Genes (7): CCN2, PF4, TNF, FGF7, VEGFA, EGF, HGF
